Paper: PMC10561575
Source: Rummagene, which extracts columns of genes from supplementary tables. Genes are given as human symbols even where the study used another organism, and not in the table's order.

Column: KCBT_24_2263921.nxml--Gene_name
Caption: in ovarian cancer cells with stable knockdown of NOP2 expression compared to control cells (**Table 3**)  Differential genes enriched in cAMP signaling pathway of RNA-SeqRAPGEF4GRIA1ADORA2AEDNRASOX9PPARAPIK3R2ATP2B4EP300CREB3L2AFDNPIK3CBRRAS2GLI3EDN1
Genes (15): EDN1, ADORA2A, GLI3, EP300, GRIA1, PIK3R2, PIK3CB, AFDN, RRAS2, RAPGEF4, ATP2B4, EDNRA, PPARA, SOX9, CREB3L2
